Paper: PMC8408228
Gene lists read by software from the paper's tables and supplementary files (Rummagene). Names were converted to human gene symbols, whatever the organism studied; row order is not kept.

Column: 41598_2021_96870_MOESM5_ESM.xlsx-CPSS2_0_-_T1_up-Gene_Symbol
Caption: The differentially expressed miRNAs identified using CPS**S2**  Supplementary Table S2
Genes (749): RHOBTB1, SFPQ, CDH11, PAK6, CALM2, EIF4G2, RANBP9, PAFAH1B1, BAP1, AZIN1, SLC16A9, ATXN1L, RORA, SPIN1, FAM228B, REV3L, MRC1, TNS1, MAK, SMARCD1, USP33, MYCT1, STRN3, G2E3, URI1, DYNC1LI2, TOR1B, HHIP, STAG2, WDR44, BCL7B, CSPP1, WAPL, GRK6, YTHDF1, GRIA2, KLF3, SLC1A1, SYT1, ZNF384, SOCS7, CHST1, CEP97, RO60, PLCB1, TMEM182, ELL2, BAG5, OSBPL8, FLRT3, LCLAT1, EMP1, NRL, FEM1B, NLK, TSHZ3, PRICKLE1, GULP1, EMP2, FBXW7, WDR45B, SRSF2, MYOZ3, UBE2D1, RBM27, NAA15, MTRR, SLC25A44, TGFBI, BICRA, ZYG11B, LRP6, IMPDH1, GOSR1, KIAA1191, ZSWIM6, ZFHX4, STK39, CHD5, MYSM1, USP38, PNRC1, CSNK1G3, ZIC3, RASD2, ARL13B, TWF1, APPBP2, CCND2, PPFIA1, DICER1, JAZF1, FBXO32, PLK3, ABHD17B, FBXO33, DNAJC3, ACSL4, COL19A1, ANKRD11, TSPAN14, AASDHPPT, SCN2A, IGFBP3, SYT4, FILIP1L, ADIPOR2, SYNCRIP, NRXN1, PLEKHA1, NTF3, RAP1A, CASQ2, TBC1D13, MEMO1, NXT2, RAB9A, ERLIN1, CDYL, DUSP7, WDR33, DDX6, TMOD3, AKAP5, SETX, VPS37A, SNIP1, PCMT1, SOX8, AKAP6, ATP6V1B2, NCEH1, SEC63, CDH12, CHD1, PSD3, KCNA4, SPTSSB, SLC25A6, SRP54, F3, PTBP2, NPAS2, BMI1, CEP350, TRAK2, CAMTA1, ATP8A1, TAOK1, DNM1L, NBEAL1, CAMK2D, CAMSAP1, HMBOX1, MOB1B, COL10A1, CASKIN1, IL34, ARHGAP21, ELAVL1, LRIG3, INO80, ZNF451, ANO1, MLF1, ATP8B2, CCDC126, CNOT9, SERPINE2, TMX3, PAN3, OSBPL11, SECISBP2L, PPTC7, MYCN, PRKCE, ZDHHC21, THOC2, NUMB, SPATA2, GOLM1, SCML2, HNRNPUL2, TMEM33, ADAMTSL3, JMJD1C, IBTK, USP13, ERGIC2, CRKL, PCDH8, ATF2, SLC2A13, FOXN2, HOMER1, KHDC4, BEAN1, SMARCA4, CEP135, ESF1, ZNRF3, NRK, COXFA4, BANF1, CHAC2, BRWD3, SLC16A1, DR1, PRKCI, CAV3, BLTP3B, FAM135A, CRACD, FYB1, FAT4, ZDHHC15, RIMKLB, USP46, HERC1, SPART, INO80D, PRKAR1A, EZH2, SCAMP1, LSM12, EHF, MBLAC2, MBD6, ATL2, NEK7, NAA50, PBRM1, LIN54, ING3, CLIP4, SLC9A7, CASTOR2, RBM48, RALGPS2, RAPGEF2, KAT2B, ADAMTS17, STRN, LGALSL, B3GALNT2, GHITM, LONRF3, NDFIP2, KHDRBS3, TGFBR1, SLC12A2, S1PR1, PDE10A, MTMR2, USP32, CPD, TP53INP1, STOX2, SYNPR, CLOCK, CDKN2AIP, AGTR1, FRY, TMF1, N4BP2L2, NMB, SMAD5, LCOR, NAB2, E2F2, ABCC5, KRAS, SULT4A1, LRP2, PHTF2, ZEB1, ELMOD2, TMED5, RC3H2, MED13, ZBTB4, THAP1, CDKL5, REEP3, INSC, PTPRC, ARPP19, TGFBR2, RCOR3, UBE2R2, ARID1A, NECAB1, BCORL1, TMTC3, SST, TOX, PABIR2, RICTOR, STC1, MIER3, EXOC5, ERBIN, FEZF2, NUP107, PDE5A, ZNF800, LRAT, RAB33A, CAND1, KBTBD8, SNX17, GPR22, ZBTB10, UFM1, NPTN, NRBP1, NPNT, RIN2, WASL, SH2D1A, GCH1, UBL3, MAGOH, MIER1, ZMAT2, DAAM1, TGIF1, KANK1, TMEM161B, ASB5, PITX2, CCDC88A, SLC71A1, SLC9A6, FHIP1A, ADSS2, CA5B, ADAM22, MKX, RIC3, ADAMTS1, ENC1, AFTPH, SCG3, GUCY1A1, RBMS1, ARL15, CLCN3, APPL1, IL6R, DIPK1A, DENND6A, NDFIP1, KIF3A, TMEM106B, ATRX, SYT11, ZDHHC7, ARHGAP24, STRBP, EFEMP1, ACSS2, ACTR2, MAP3K12, AGO3, SLC30A1, POLR3G, IFFO2, SOWAHC, PPM1B, TBC1D8, CHIC1, THRB, SCN9A, PI15, CGGBP1, ZNF146, B3GALT2, FAM117B, MYLIP, FNDC3A, ERMN, UBE2A, KPNA3, HTRA3, SPDYA, CADM2, LRRC4, HBP1, RFX7, USPL1, PTPRN2, ANKRD44, MTMR4, KLHDC10, COPB1, BICD2, TMX1, EGLN3, KRIT1, ITCH, DGKB, SLC25A36, PRICKLE2, RHBDD1, MDM4, ZNF711, KLHL32, CCSER2, FRMPD4, NKD1, SEL1L, ENPP4, PUS10, LYSMD3, SLC31A2, GRB14, SMARCA2, TULP3, MOB4, UBR5, SEC23IP, AGBL2, SCAF11, ZNF367, DPY19L4, MPHOSPH9, SKIL, SPIRE1, JAG1, ZFP36L2, ZBTB34, ASH1L, LIMD1, CERS6, BCL10, CTNND2, CHMP1B, LRRC4C, ZNF532, SEMA3C, SLC4A10, CAST, ZBTB41, SRSF6, RAP2C, ATP10A, RFX3, GTF2A1, SEMA3D, GMFB, CNOT6, CPEB3, SNX2, SLC25A29, RSBN1, TULP4, EPCAM, MON2, GPR85, SUN1, KALRN, CDK6, TMEM11, RNF166, PRPF38B, HNMT, UNC5C, SEL1L3, CASC3, GNAI1, CSMD1, DGKH, ETV5, ZNF143, RNF111, SLC30A5, DAG1, ABCB9, CCP110, CACNB2, SIX4, SUB1, LONRF1, FBXO8, DCBLD2, ARHGAP42, RALBP1, TMEM255A, RORC, PAPOLG, GGNBP2, DENND4C, NCK1, PDS5B, ITM2B, ANKRD17, ATE1, PTBP3, YIPF6, RAB3IP, DIP2B, VEZF1, NFAT5, NCOA1, PLP2, IDE, CD247, STAMBP, SPARCL1, CBFA2T2, GPRC5A, ZNF280D, ARHGAP5, ENPP5, CDK8, XPO4, PCSK6, ZC3H6, RYBP, ZBTB8A, FNDC5, HIPK3, SENP7, FAM151B, TENM4, BCL9, MAP3K13, EYA4, ZFAND3, CEP290, HOOK1, KLF10, CACUL1, NR2C2, SH2B3, HOXB2, TRIM33, ESCO2, HIC1, UBA3, GABPA, OXSR1, SMC6, RNF2, PRDM1, G3BP2, ZNF207, GOLGA7, SGK1, MBNL1, SREK1, GADD45B, UNC79, TCEA1, ATP11A, LRP12, PLEKHB2, DLG5, FOXA2, SEC24A, CACNA1C, GXYLT1, OXR1, SLC9A2, ACBD5, KCNAB1, ASPN, USP45, ZNF512, DDX46, SBF2, MARK1, BMX, TWSG1, AFAP1, PSMD2, GSKIP, CDC14A, AEBP2, UBE2D2, NFATC2, WNK1, TFDP1, STXBP3, PDE4D, AGK, BPNT2, USP47, SNX13, KLF6, TNPO1, CPSF6, ZNF189, SHISA2, USP53, HIVEP1, HACE1, ELOVL5, ZNF287, SCG2, HNF4G, ZMYM4, RFX4, ZNF827, TPK1, FGA, TMEM41B, CROT, PHF20L1, HSPA13, KCTD20, NUS1, KPNA6, LAPTM4B, KIF21A, BMAL2, AFF1, PPP1R3B, STXBP5, MLLT10, ABHD13, PPP2R5E, EED, FAM199X, IKZF5, MFSD6, PCGF5, STARD13, SATB1, LCA5, RBFOX1, AFF4, PIK3R1, PLN, LATS2, HP1BP3, JADE1, PRKG1, GLCCI1, MAP4K5, HYCC2, BMPR2, CXADR, SORBS2, PTP4A1, PLXNA2, PELI1, PCDHA5, MED1, UBXN7, ANKRA2, PPP2R1B, WIPF1, PEX13, MAP3K1, SESN3, ARFGEF1, STK35, FSD1L, CNOT7, ETNK1, CBLL1, ROR1, WASF3, SMURF2, SOCS5, TENT5A, PHIP, PSAP, TMEM65, PCGF3, CNOT4, USP37, LOX, UBN2, WDR17, DNAJC25, APBB2, MSL2, FOS, SPEN, CEMIP2, PRKAA1, PHACTR2, MINDY2, ZIC4, CDS1, NUDT12, IRAK1, ARHGEF3, EFR3A, TLE3, UBR3, RPS6KA5, STEAP2, RBM12B, CALU, AP4E1, KIF5B, FGF18, FMR1, SNX4, NAALADL2, GATAD2B, TSHR, DPY19L3, PKNOX1, SOCS2, PPP2R3A, SMARCA1, TRHDE, KAT6A, SREK1IP1, ZNF385B, RAP1B, ARMC8, MRTFB, SENP5, SYBU, RBBP8, DMXL1, FZD4, VPS4B, ZNF445, NPHS1, ADNP, ATOSA, AMOT, PDIK1L, REV1, TIAL1, GALNT3, DNAJB1, USP3, SIN3B, KLHDC1, ZMYND11, OLA1, CERS2, GPR137B, ARAP2, YOD1, GK5, EP300, EXOC6B, DCAF12, PIK3CB, DCK

Column: 41598_2021_96870_MOESM5_ESM.xlsx-CPSS2_0_-_T1_down-Gene_Symbol
Caption: The differentially expressed miRNAs identified using CPS**S2**  Supplementary Table S2
Genes (137): SLC9A6, CELF1, CNP, CBL, TERF1, TNFRSF21, GABARAPL2, NAA15, FHIP2A, YTHDF3, EPC2, TRA2B, KIAA1549, RICTOR, CCDC3, ELAVL4, SMG1, SNAP25, COPS4, TM9SF3, HP1BP3, GATA6, MORF4L2, LEPROTL1, USP37, EEA1, SMNDC1, CCNJ, LDLRAD3, SRXN1, QDPR, DHX40, TTLL7, NXPH1, TJP1, PTBP1, CRELD2, KBTBD8, TSHZ3, PBX1, HPS5, MAP3K2, CDK17, ITGB6, NTN4, HNRNPK, EIF4G2, NUS1, MYO18A, LRIG2, FLRT2, ITGA6, ZC3H12B, EYA3, GNA13, NHLRC2, CRBN, PTPRG, LRIG3, PAN3, OSMR, MEGF9, SKIL, LUC7L3, DPY19L1, F13A1, ATP2B1, HECA, CNOT9, ACSL3, CREBL2, PMP22, MBD4, FAM110C, ZDHHC21, PDIA3, TBC1D14, SLF2, TBL1XR1, HOXB7, ZNF423, ZBTB18, SUZ12, CDK13, TULP4, RHEB, HOXA9, CAMTA1, TM9SF2, PENK, MARF1, SNX27, EDEM1, PHACTR3, CHN2, SNX2, ANK2, RCC2, NRP1, AMOTL2, PHF19, ATXN1L, SEL1L, TEX2, VAMP5, NEDD4L, PPP1R18, PSD3, RAPGEF2, NR2C2, COPS8, CILK1, KMT2A, KSR1, TP63, CAVIN1, PACRGL, ZMYND11, TWF1, EEF2K, IGF2BP3, MAGI1, ELMOD1, MTCH2, ANKRD13C, PHEX, FAM174A, PCMT1, ARL5A, HOXA5, CCDC47, DNAJC27, GOLT1B, CAPZA1, IGDCC4, EPHA3, SUCO

Column: 41598_2021_96870_MOESM5_ESM.xlsx-CPSS2_0_-_T2_up-Gene_Symbol
Caption: The differentially expressed miRNAs identified using CPS**S2**  Supplementary Table S2
Genes (456): FN1, INO80, YTHDF1, SLC22A5, GCNT1, CCP110, ZNRF3, THBS1, PDE8B, AKAP5, SLAIN1, SOCS7, ARHGAP21, ADAMTS1, CCDC125, DNAJC3, NKAPL, NTN4, ATP8A1, PTPRG, GOLGA7, DGKH, ARMC1, LRRC4C, SLC25A36, LAMC3, SPEN, TCF12, DUSP12, LAMC1, EPAS1, PIK3R1, TMEM161B, MEX3C, TP53INP1, DUOXA1, L3MBTL3, GNA13, CBLL1, CYRIB, PPIL1, PRDM1, RNF2, KTN1, IKZF5, UBR5, HMBOX1, CNN3, SAMD12, FBXW7, CNOT9, USP37, PSEN2, MFAP3, SEC22C, CD2AP, ZC3H15, TMEM182, LRP1B, VEZT, CEMIP2, CTTN, FOXA2, MSL2, RNF185, MKX, MINDY3, TSHR, PCMTD1, HSPA12A, SENP5, RC3H2, PPP2R2A, ZFAND5, ST8SIA3, THBS2, ARHGAP26, TNS1, EMP2, PPP2R5C, SORBS2, BICD2, MTOR, NCEH1, RAB8B, FAM219A, PYGO2, SLC39A1, VPS25, PNPLA2, ATP8B2, B3GALT2, ANKRD27, MINDY2, AEBP2, ZCCHC17, TGFBR2, ABCB9, NAB2, ZEB1, PDZD8, PTPRN2, SCML4, SLC4A10, REV1, UBXN7, ZFC3H1, BANF1, PFN2, CAMTA1, YWHAG, INPP5A, MORF4L2, TMEM245, TSPAN14, RAP1A, DAB2, NF1, IDH2, SNX4, UBE2R2, PRKCH, EZR, ARF4, CADM2, CDS1, TM9SF4, MAL2, HIVEP1, SLC16A9, HOOK3, FLRT2, ATXN3, STEAP4, SLC2A13, SACS, RORA, PLCB1, PRKAR1A, DAAM1, SUN1, KLHDC10, RNF166, HYCC2, SECISBP2L, SREK1IP1, RALA, PRUNE2, KCNK10, IGSF3, ZFP36L1, MIER3, TMED5, NPTX2, CDK6, FILIP1L, APPBP2, TBC1D13, ING3, TGFBR1, ST6GALNAC3, CASQ2, MED1, AP3M1, HSBP1, ADD3, COXFA4, TMOD3, GGNBP2, GXYLT1, DCAF12, AFF4, SPTSSB, GADD45B, CHST1, CASC3, EHF, FGFR2, TJP1, PPP1R12C, CITED2, ZNRF1, GMFB, BPNT2, SCAMP1, NUMB, SLC25A20, ELL2, ZMAT2, PCNX1, FAM78A, GPAM, DDX3X, NUS1, OSBPL8, PLEKHA5, FAT4, NUDT4, ATF2, CDC42BPA, SLF2, TMEM198, ITPR1, RFX7, USP3, HOXA9, RASA1, SLC1A1, STOX2, KHDC4, PPM1B, NEXMIF, NRL, TC2N, GNG5, KAT2B, PSMD2, CSNK1G3, CALM2, MEF2C, RHBDD1, SETX, CASK, RBFOX1, BAZ2A, BMP2K, AGPAT5, WDR17, DMXL1, TMTC1, SRSF2, SHISA2, TACC1, ACTR2, KPNA6, FBXW11, PHIP, ZDHHC6, OSBPL10, ACVR1, MAK, TMEM47, SCYL3, DCUN1D1, SH3BP5, ACER3, PHF6, NFAT5, PPP2R3A, DENND6A, RAB6B, NET1, SNX2, LBH, ZNF609, KCNK2, VBP1, EEF2, ADGRL2, PPP2CB, FRMD6, CHD2, RAB3IP, SPAST, ABHD13, ANK3, TMEM184C, KLHL7, SERINC5, APLN, PRKG1, HERC1, KCNAB1, MYLIP, LSM14A, TLE3, FRMD5, MAP3K3, ELL, UNC13C, GALNT2, CDKN2AIP, CCDC126, OSBPL11, MYRIP, NIBAN3, NUAK1, SCG2, HIPK3, SEC23IP, E2F5, LRCH2, INSIG2, PTPRB, PRKCE, AASDHPPT, ITCH, LRP6, CDH12, ELMO1, SOCS2, SFPQ, KALRN, RTN4, ARHGAP5, NEK9, ZNF189, TRABD2B, NMB, IGSF10, ARHGEF3, RORC, NHLH2, PPP2R1B, CLVS2, UNC5C, BAG4, ITM2B, SPIRE1, TMEM255A, CNTN1, SOX6, PNPLA8, LIMD1, NR3C1, FMR1, CHIC1, WIPI2, PPM1F, CAMSAP2, GPR137B, SDC2, SERPINE2, PKD2, RIMKLB, PKIA, GNB4, CPD, ATE1, KPNA1, TOX3, FBXO33, RICTOR, PDZD2, TRIB3, KLHL24, ATXN7L3, FOXN2, RAPGEF4, NPTX1, IRAK1, SMCR8, AGTR1, CORO1C, FOXO4, BCORL1, NKD1, ARPP19, GPR22, EDIL3, TAC1, EIF4G2, NECAB1, PAFAH1B1, STRN3, MEGF10, PLP2, LIN54, ARHGAP24, PRICKLE1, G2E3, MAGI3, PLK3, PRPS2, BNIP3L, CHD1, TMOD2, MYOZ3, ANKIB1, BRPF3, CLOCK, ZIC3, COL2A1, AMOT, VEZF1, JAZF1, ZCCHC3, SLC39A9, BACH2, RGS17, RAPGEF5, FCHO2, TAF15, ARL15, TRAM1, SMAD1, STXBP3, ITGB1, AAK1, MRC2, RNF183, CEP97, PTPN4, FOXO3, ARHGAP6, UPRT, TOB1, AJUBA, TFDP1, HP1BP3, RCN2, LRRC7, SERTAD4, ANKRA2, FRY, XKR4, ALK, CPEB3, MTSS1, EIF5A2, ZFHX4, PPP3R1, VDAC1, MBNL2, XPR1, VLDLR, SKIL, YIPF4, PTDSS1, ADGRB3, APPL1, SYNPR, SLITRK4, SPRY2, DPY19L3, GULP1, SHC4, SRSF11, KLHL34, STRBP, FARP1, PLCB4, ZNF711, ZHX1, ANKRD12, TOX, NCALD, PRRT3, WDR82, CLCN3, CRY2, DOCK9, LMTK2, OVOL1, INO80D, SH3KBP1

Column: 41598_2021_96870_MOESM5_ESM.xlsx-CPSS2_0_-_T2_down-Gene_Symbol
Caption: The differentially expressed miRNAs identified using CPS**S2**  Supplementary Table S2
Genes (37): SH3RF3, SLC9A6, PACRGL, EPC2, LRIG2, HOXB7, EPHA3, CCNJ, IGDCC4, NTN4, EEF2K, DICER1, ZEB2, NUS1, TMTC3, HOXA5, LRIG3, ELAVL4, PBX1, GATA6, ZMYND11, RICTOR, IGF2BP3, TCF7, CCNT2, MIER3, CCDC47, ARFGEF1, HOXA9, ANKRD44, NR2C2, RCC2, TTLL7, PTPRG, ZDHHC21, NIPAL1, KIAA1549

Column: 41598_2021_96870_MOESM5_ESM.xlsx-CPSS2_0_-_T3_up-Gene_Symbol
Caption: The differentially expressed miRNAs identified using CPS**S2**  Supplementary Table S2
Genes (328): KRIT1, SLC25A36, STK10, UNC13C, F2RL2, B3GALT2, ZNRF3, CLCN3, NECAB1, JAG1, SCG2, TFCP2L1, PSMD2, TGFBR2, MLLT3, RNF166, DNM1L, FRY, TSHR, ARL15, MYLIP, NUMBL, IGDCC4, SCML2, ASXL2, ERC1, TMEM255A, RFX3, PCSK6, AKAP5, RRAS, TAB2, DPY19L3, UBR5, SEC63, GARRE1, SYNPR, VAMP2, UNC5C, RBFOX1, UBE2R2, FGD6, ERI1, PLCB1, HP1BP3, SLC45A3, KLF3, APPL1, PRDM1, BSDC1, STRN3, HNF1A, CAMTA1, RCN2, CASQ2, RICTOR, COXFA4, ARHGAP26, PCDH9, RALGPS2, CDS1, SNX2, RORA, MYCN, ALDH1A1, FAM228B, EIF4G2, TBL1XR1, METAP1, TGFBI, HIVEP2, CUEDC1, SENP5, CALM2, TMEM161B, RREB1, GPC6, DLL1, FOXA2, FILIP1L, CLOCK, SLC2A13, PLK3, PKP4, IRF2BP2, LIMD1, SFPQ, USP3, ATP8A1, NOTCH1, FBXL3, IKZF5, STX1A, AQP8, ANKRD13C, AHCYL2, CCNE2, REV1, KAT2B, WEE1, HIF1A, IL6R, CASC3, NUMB, OSBPL11, PDE4D, RORC, ZNF711, DMXL1, EPHA5, TLE3, MAP3K14, SERPINB2, EML5, AGTR1, TFDP1, PELI1, PHF19, PACS1, TAF5, PPP2R5A, ITM2B, RAB3IP, SPDYA, IQGAP3, ZNF282, OSGIN2, PRKG1, MIER3, SEC23IP, HERC1, STOX2, CCP110, ZIC3, PTPN4, HIPK3, CYTH2, ERLIN1, MBLAC2, JARID2, PITX2, LRRC4C, MICU3, CACUL1, AMOT, DICER1, ADGRG2, PSIP1, RAP1A, G2E3, FAM76A, KPNA6, PDGFRA, PNOC, ARID2, AP1S2, CPEB3, FGF18, MPP2, UBXN7, TADA2B, MDM4, ELL2, DAAM1, ZNF644, CEP97, RPS6KA3, NOTUM, CEMIP2, SATB1, ADD3, CHD1, FAM135A, NCEH1, DNAJC3, SGPP1, CPD, STRBP, ARPP19, PKN2, ZNF367, ATXN1L, TLE4, HYCC2, VAT1, PRICKLE1, CACNB3, ATP8B2, FBXO33, PNISR, NDUFS1, GADD45B, NMB, ADAMTS1, ZBTB47, UBP1, ASIC2, TOX, AASDHPPT, SECISBP2L, DCAF12, ZMYM4, SPART, MINDY2, SYT1, MSL2, JADE1, BBX, RAP1GDS1, NTF3, ANKRA2, CDH12, PATJ, SOCS5, PLEKHA1, GOLPH3L, DNAJC27, NKD1, MTCL2, HIVEP1, SLC37A4, PAN3, RNF2, CCDC126, SHISA2, ARL5B, TMED5, ATE1, ESR1, SSH3, MAGOH, SORBS2, ZFHX4, PRKAR1A, PIP4P2, GPR137B, MKX, CREBL2, RAB43, NAV3, SLC6A1, HNRNPA3, MLLT1, EHF, AFF4, TNRC18, AMIGO1, FKBP1B, SLC4A10, NAB2, PBRM1, DCC, PPP1R3B, AFG2A, CASKIN1, APPBP2, CDK19, SLC44A5, SERPINE2, MGAT4A, TRIM26, SCAMP1, GIGYF1, ARHGAP24, ASPN, ITCH, FLOT2, KCNAB1, SMAD2, RHBDD1, FOXJ3, USP37, CNOT9, YTHDF1, ACBD3, CSNK1G3, PPP1R11, TRIOBP, CDKN2AIP, MED1, PITPNC1, LGR4, FAT4, E2F5, NAA50, AKAP6, KLHDC10, JAZF1, ETS1, USPL1, ACSM5, BCORL1, RIMKLB, OGN, BOC, SOCS2, STK4, UHRF2, TENT5A, PRDM6, GULP1, PPARGC1B, IFI16, HMBOX1, CDK6, PPFIA1, SIDT2, IRAK1, SGSM2, FRS2, GPR22, CTNND2, GLCCI1, ZNF652, TSPAN14, LMBR1, GOLGA7, RIC8B, ARHGAP5, NFAT5, STXBP3, LEF1, GMFB, MAP7D1, MAP3K1, SVOP, PHIP, ZFP69

Column: 41598_2021_96870_MOESM5_ESM.xlsx-CPSS2_0_-_T3_down-Gene_Symbol
Caption: The differentially expressed miRNAs identified using CPS**S2**  Supplementary Table S2
Genes (29): SP5, CADM1, MARK1, HAT1, ABHD17B, ARID4B, UBE2E1, NRCAM, DENND2B, CREBRF, ITGA9, COPS7B, SNRPD1, CTDSPL2, STK26, FOXO1, BTAF1, PHF20L1, ATXN7L3, SLC12A5, SLC10A7, TOB1, PIK3R1, ARHGAP5, NEUROD6, DLX3, DCC, PLAGL2, PTPN12
